Paper: PMC10843620
Gene lists read by software from the paper's tables and supplementary files (Rummagene). Names were converted to human gene symbols, whatever the organism studied; row order is not kept.

Column: v319.xml-TABLE_I-Disease_affected_gene
Genes (6): C9orf72, EMD, LBR, LMNA, MAPT, TOR1A
